Paper: PMC6883077 (part 6 of 10)
Source: Rummagene, which extracts columns of genes from supplementary tables. Genes are given as human symbols even where the study used another organism, and not in the table's order.

Column: 41467_2019_12713_MOESM6_ESM.xlsx-flat_sets_of_top_genes-Unnamed_52
Caption: GE dataset of human DLBCL samples available at time of this analysis with 498 patients**3**  Supplementary Data 3
Genes (74): ABCF2, ADH4, AK3, AKIP1, ALKBH5, APOA2, APOL3, ARL8B, AVIL, BAGE, BCL11A, BICD1, BOLA2, CACNA1C, CC2D1B, CD44, CHD6, CHMP5, CKMT2, CXCL10, DLST, EEF2, EZR, F11, FCRLA, FUBP1, GDI2, GRB14, HERPUD1, HK2, HMGB1, HPS4, IGF2BP3, IKBKE, KIF9, MACROD2, MMP14, MRFAP1, NADK2, NIN, NNMT, NRDE2, OGT, OS9, PAWR, PAX6, PCSK1N, PIK3R4, PLA2G7, POU2F1, PRR3, RAB14, RAB20, RAB3B, RALGPS1, RBM3, RGS12, RPL10A, RPL23A, RPS4X, RPS6, RSPO1, SENP3, SLC1A3, SPATS2, THRAP3, TMEM11, TMEM212, TPT1, TRAPPC9, UBE2D3, UBE2H, ZNF33A, ZNF85

Column: 41467_2019_12713_MOESM6_ESM.xlsx-flat_sets_of_top_genes-Unnamed_53
Caption: GE dataset of human DLBCL samples available at time of this analysis with 498 patients**3**  Supplementary Data 3
Genes (1143): AAK1, AASS, ABAT, ABCA7, ABCA8, ABCA9, ABHD10, ABHD2, ABI2, ABI3BP, ABTB1, ACE2, ACSM1, ACSS3, ACTA2, ACTG1, ACTG2, ACTR3, ADAD2, ADAMTS10, ADARB1, ADD1, ADGRL1, ADH5, ADK, ADPRS, AEBP2, AFF3, AGXT, AHI1, AKAP12, AKAP8, AKIP1, AKT1, AKTIP, ALDH7A1, ALDH9A1, ALG14, ALKAL2, AMIGO2, AMOTL1, AMOTL2, ANAPC16, ANK3, ANKRD30B, ANKRD31, ANKRD50, ANKRD6, ANO6, ANP32E, AOPEP, AOX1, AP3S1, APH1B, API5, APLP2, APOA1, APPBP2, AR, ARB2A, ARHGAP1, ARHGAP17, ARHGAP21, ARHGAP26, ARHGAP29, ARHGAP30, ARHGAP35, ARHGAP5, ARHGEF10, ARHGEF17, ARHGEF28, ARHGEF4, ARHGEF40, ARL1, ARL4D, ARMC10, ARMCX2, ARNT, ART3, ARX, ASAP2, ASB9, ATF2, ATF7, ATG2A, ATP2B1, ATP5MF, ATP6V0A2, ATP8B2, ATRAID, ATXN1, AUNIP, AURKAIP1, B4GALT2, BAMBI, BBX, BCAM, BCAR1, BDH2, BEX1, BEX3, BHLHE22, BHMT2, BICDL1, BLTP1, BMPR2, BNC2, BNIP3L, BOC, BOLA2, BORCS7, BTBD9, C15orf61, C18orf32, C19orf12, C1QTNF1, C1R, C3orf70, C5orf24, C7, CA5B, CAAP1, CACNA1A, CALCOCO2, CALCRL, CALD1, CALM1, CALN1, CAMK2D, CAMK2N1, CAMSAP2, CAPN2, CAPN6, CAPS, CARD10, CASK, CATSPERE, CAV2, CBX6, CCDC144A, CCDC186, CCDC54, CCDC59, CCDC66, CCDC7, CCDC8, CCN2, CCN6, CCNB1IP1, CCNL2, CCNY, CD8B, CDADC1, CDC14B, CDC27, CDC42BPA, CDC42BPB, CDC42EP3, CDH11, CDH2, CDH3, CDK10, CDK2AP1, CDK3, CDKN1B, CDKN1C, CDON, CDYL, CELF2, CEP15, CEP164, CEP63, CES2, CFAP20DC, CFAP210, CFAP263, CFAP91, CFI, CFL2, CFTR, CGGBP1, CGNL1, CHML, CIMIP2B, CIRBP, CLDN1, CLDN11, CLDN22, CLIP1, CLIP4, CLMN, CLN6, CLNS1A, CLVS1, CMTM1, CMTM2, CMTM3, CNDP1, CNPY4, CNTN1, COG1, COL14A1, COL1A2, COL4A3, COL4A5, COL8A1, COL8A2, COPS7A, COPS9, CORO2B, COX20, CPE, CPEB3, CPED1, CPLANE1, CPZ, CREBRF, CRIM1, CRLS1, CRTAP, CRYZL1, CSDC2, CSF1, CST3, CSTF2T, CTBP1, CTBP2, CTDNEP1, CTDSP2, CTDSPL, CTNNAL1, CTNNB1, CTTN, CUBN, CYB5D1, CYBRD1, CYP4V2, CYTH3, DCAF10, DCAF4L2, DCBLD2, DCN, DCTN1, DDAH1, DDR1, DDR2, DDX17, DDX24, DDX49, DEFB119, DENND4C, DERL1, DGKG, DHDDS, DHPS, DHRS3, DHX30, DIAPH1, DIAPH2, DIP2B, DKK3, DLC1, DLG1, DLG3, DLGAP3, DLGAP4, DLK1, DLX6, DNAAF9, DNAL1, DOCK1, DOCK5, DPEP1, DPYSL3, DRC11, DRC9, DSTN, DYRK4, DZIP1, ECHDC2, EEF1A1, EFCAB14, EFHB, EGLN1, EGR2, EHBP1, EID1, EIF1, EIF1B, EIF2AK1, EIF3B, EIF3L, EIF4B, EIF4E3, EIF4G3, EIF5A, ELAVL2, EMILIN3, EMP2, ENAH, ENC1, ENOSF1, ENPP5, EPB41L4B, EPG5, EPHA4, EPPIN, ESR1, ESYT2, EVI5L, EVL, EXD1, EXOC6B, EXOC7, F3, FAM110C, FAM13A, FAM168B, FAM194C, FAM3C, FAM53B, FAM76B, FARSA, FAT4, FAXC, FAXDC2, FBLN5, FBXL3, FBXL5, FBXL7, FBXO21, FBXO28, FBXO34, FBXO7, FGD4, FGF2, FGFR1, FGFR3, FHL2, FHL5, FIGN, FILIP1L, FLCN, FLNC, FLRT2, FNDC3A, FOXP1, FOXRED2, FRY, FST, FSTL3, FTO, FZD1, G6PC3, GABBR1, GALNT11, GALNT4, GAP43, GAS2L1, GAS7, GATA3, GATA4, GATA6, GATM, GCNT2, GDI2, GEMIN2, GGA2, GGTA1, GLIPR2, GNA14, GNB5, GNG2, GNS, GOLGA7, GOLGA8A, GOLGA8G, GOSR1, GPATCH2, GPC2, GPR107, GPR161, GPRASP1, GPRASP2, GPRC5B, GPSM1, GRB10, GRB14, GREB1, GSTA1, GSTA4, GSTM3, GSTM5, GSTT1, GTF2H5, GTF2I, GTPBP10, GUCY1A2, GULP1, GYG2, GZMK, H2AC7, H2AC8, H4C11, H4C9, HCFC2, HCN2, HDGFL3, HECTD3, HELQ, HELZ, HEPH, HEYL, HHIP, HINT2, HINT3, HIPK3, HLA-E, HMCN2, HMGB4, HNRNPH3, HNRNPLL, HOXD4, HP1BP3, HPS1, HPS3, HS6ST2, HSPA12A, HSPA2, HSPB6, HTR1B, HTR1F, HYCC1, ICE2, ID4, IDH3A, IDNK, IFFO1, IFT38, IGF1, IGF1R, IGFBP5, IGFBP6, IGFBP7, IGFN1, IL17D, IL17RD, IL18BP, IL6ST, INAFM1, INPP4B, INTS10, INTU, IQCE, IQCK, IRAG1, IRF2BPL, IRS1, IRS2, ITFG1, ITGA7, ITGA9, ITGBL1, ITM2B, ITSN1, IVNS1ABP, JCAD, JUND, KANSL3, KAT6A, KCNA5, KCNAB1, KCNC2, KCND3, KCNG3, KCNJ8, KCNQ4, KCNT2, KCTD1, KCTD12, KDSR, KHK, KIAA0232, KIAA1210, KIAA1671, KIDINS220, KIF9, KLHDC8A, KLHL42, KLHL7, KLK14, KMT2C, KRR1, KRTAP21-1, LAMA2, LAMP2, LANCL1, LAPTM4B, LCA5, LDLRAD3, LDOC1, LHPP, LIMS3, LMBR1, LMBRD2, LONRF2, LOXL4, LPP, LRATD2, LRRC17, LRRFIP2, LRRN3, LTBP2, LUZP1, LYAR, LYRM9, LZTFL1, MACF1, MAFK, MAGEB18, MALSU1, MAMDC2, MAP1B, MAP3K20, MAP3K5, MAP3K7, MAP4, MAP4K3, MARK3, MARVELD3, MATN2, MBNL2, MBTPS2, MCRIP1, MDH1, MED15, MED19, MED31, MEF2D, MEIS1, MEIS2, METAP1D, METAP2, METTL14, MFAP4, MFF, MFN2, MGARP, MGP, MGST3, MIB1, MID1, MIDN, MIER2, MINDY4, MINK1, MISO1, MKLN1, MKX, MLF1, MLH1, MMRN2, MORC4, MORF4L1, MOSPD3, MPHOSPH6, MRO, MRPL52, MRPS16, MRPS18C, MSRB3, MST1, MSX2, MT-CO1, MT-CO2, MT-CO3, MT-ND2, MT-ND3, MT-ND4, MTMR11, MTPAP, MTSS1, MVB12A, MXD4, MXRA7, MYADM, MYBL2, MYEF2, MYH10, MYH11, MYL9, MYLK, MYLK3, MYO18A, MYO5C, MYO9A, MYOCD, N4BP2L1, NAA38, NAIF1, NALCN, NAP1L2, NAP1L3, NAXD, NBEAL1, NBPF10, NCALD, NCAM1, NCOA1, NCOA5, NDE1, NDN, NDNF, NDRG2, NDUFA5, NDUFV3, NEFH, NEGR1, NEK3, NEO1, NEURL1B, NF1, NFASC, NFATC4, NFIA, NFIB, NFIC, NHS, NIBAN3, NKIRAS1, NKTR, NLK, NLRP4, NME5, NOL10, NOM1, NPTX2, NR2F1, NR2F2, NR3C2, NR4A1, NRBP2, NRK, NRP1, NSD3, NSFL1C, NSG1, NT5E, NTN4, NUCB2, NUCKS1, NUDCD3, NUDT12, NUDT7, NUP54, NUTF2, OBSL1, ODF2L, ODR4, OGN, OLFML1, OLFML3, OMD, OSBPL8, OSR2, P3H2, PACRG, PACS1, PALLD, PALMD, PAM, PAN3, PAPOLA, PARVA, PAWR, PAX2, PAX5, PBRM1, PBX1, PBX3, PCBD2, PCDH18, PCDH9, PCDHB14, PCDHB5, PCM1, PCNX2, PCSK4, PCYOX1, PDCD4, PDE11A, PDE5A, PDE7A, PDGFRA, PDGFRB, PDLIM7, PDPR, PDXDC1, PDZD8, PDZRN4, PEAK1, PEG3, PELI2, PGAP1, PGM2L1, PGM5, PGR, PGRMC1, PHLDA1, PHLDB1, PHYH, PIANP, PIAS4, PICALM, PID1, PIGV, PIK3C2A, PITPNM3, PKNOX1, PKP4, PLA2G4D, PLA2G5, PLA2R1, PLAAT3, PLAAT5, PLAC9, PLAGL1, PLCL1, PLCXD3, PLD1, PLEKHA1, PLEKHG4, PLPP3, PLPPR4, PLS3, PLSCR4, PNCK, PNMA8A, PNN, POLI, POLR2B, POLR2C, POM121, POMGNT2, PON3, POU3F3, PPFIA1, PPIAL4A, PPIL4, PPM1F, PPP1CB, PPP1R12A, PPP1R12B, PPP1R12C, PPP1R3C, PPP1R7, PPP2CA, PPP2CB, PPP2R2B, PPP2R5E, PPP3CB, PRDX6, PRIM1, PRKAA2, PRKAG2, PRKAR1A, PRKD1, PRLR, PRND, PROK1, PROS1, PRRC2C, PRSS23, PRTFDC1, PRTN3, PSD3, PSME3, PTGDR, PTGDS, PTGFRN, PTGR1, PTMS, PTN, PTPN14, PTPN21, PTPN4, PTPRG, PTPRO, PTPRS, PWWP3B, PXYLP1, PZP, QTMAN, RAB11A, RAB18, RAB2A, RAB34, RAB5A, RAB5B, RAB6A, RADIL, RASEF, RASL11B, RASSF3, RBBP8, RBM20, RBM25, RBM46, RBM5, RBMS1, RBMS2, RBMS3, RBP1, RBPMS, RCAN2, REC8, REEP6, RERG, REV1, RFK, RFLNB, RFX3, RGS12, RGS5, RIMKLB, RNASE4, RNF11, RNF217, RORA, RP9, RPL27A, RPL3, RPL34, RPL6, RPS28, RPSA, RRP7A, RSPH10B, RSPRY1, RTL6, RTL8C, RTRAF, RUFY3, RUNDC3B, RXRB, RYR2, S100A13, SACM1L, SAMD1, SAP30L, SBSPON, SCAF4, SCD5, SCG5, SCN1B, SCN7A, SCP2, SDAD1, SELENOO, SEMA6A, SENP3, SERPINE2, SETD2, SF3B2, SFPQ, SFRP1, SFRP4, SFXN3, SGCD, SGSH, SH3BP2, SH3D19, SH3RF2, SH3RF3, SHF, SHROOM2, SIGLEC11, SIGLEC16, SIN3A, SIPA1L2, SKA2, SKAP2, SKP1, SLC16A7, SLC24A3, SLC25A12, SLC25A45, SLC2A12, SLC2A13, SLC2A3, SLC2A4RG, SLC35E1, SLC35G2, SLC45A1, SLC66A3, SLC7A6, SLC7A8, SLC9A6, SLF2, SLIT2, SLMAP, SMAD2, SMAD3, SMAD5, SMAD6, SMAD9, SMARCA1, SMARCA5, SMC3, SMC4, SMG6, SMIM10, SMIM11, SMOC2, SMURF2, SNAP25, SNRNP48, SNRPA1, SNRPD3, SNRPN, SNX18, SNX21, SNX30, SNX7, SOCS5, SOD2, SORBS2, SOX12, SOX2, SPARC, SPARCL1, SPART, SPATA7, SPATS2L, SPIN1, SPIRE1, SPON1, SPTAN1, SPTBN1, SRGAP2, SRPK2, SSBP4, SSC4D, SSC5D, SSPN, ST13, ST3GAL4, ST7L, STAR, STAT3, STIM2, STK32A, STK38, STMP1, STOX2, SUPT7L, SYCP1, SYNGAP1, SYNJ2, SYNPO2, TAF11, TAF6L, TAF8, TAGLN, TAL2, TANC1, TASOR, TBC1D8B, TBX10, TBX2, TCAF1, TCEAL2, TCEAL4, TCEAL7, TCEAL9, TCF21, TCF7L2, TCP11L2, TDRD10, TENT5A, TERF1, TGFB2, TGFBR3, THAP5, THBS3, THSD4, THUMPD1, TIA1, TIMP2, TIPRL, TJP1, TK2, TLCD2, TLE4, TMC6, TMC8, TMCO5A, TMEFF2, TMEM178A, TMEM182, TMEM184C, TMEM200A, TMEM216, TMEM231, TMEM245, TMEM270, TMEM39A, TMEM47, TMEM67, TMX4, TP53TG3, TPH2, TPM2, TPPP, TRAF3, TRAF5, TRAM1L1, TRIM3, TRIM31, TRIM45, TRIOBP, TRIR, TRNP1, TRPM5, TSHZ1, TSHZ3, TSLIG3A, TSPAN6, TSPY1, TSPYL6, TSSK6, TTC17, TTC5, TTC9B, TUBGCP5, TUSC1, TWSG1, TXN2, TXNL4B, TYMS, TYRO3, UACA, UBAP1, UBE2D4, UBE2E2, UBE2Q2, UBE3B, UBN2, UBP1, UCP2, ULK2, USP3, USP34, USP9Y, UXT, VAMP2, VAPA, VAT1, VCX2, VEPH1, VGLL4, VIPR2, VIT, VNN1, VPS39, VPS45, VSIG1, VSTM4, VTA1, VWCE, WASF1, WASF2, WASHC3, WBP4, WDFY2, WDFY3, WDR26, WFIKKN2, WFS1, WIPF3, WIPI2, WNK1, WNT2B, WNT5A, WSB1, WT1, WWP1, WWTR1, XBP1, XIAP, XPNPEP3, XPR1, YAF2, YAP1, YME1L1, ZBTB35, ZBTB38, ZBTB43, ZC3H6, ZCCHC18, ZCCHC24, ZCCHC7, ZFP28, ZFPM2, ZFTRAF1, ZFYVE16, ZHX1, ZIC4, ZIK1, ZMYM2, ZMYND12, ZNF135, ZNF25, ZNF286A, ZNF318, ZNF362, ZNF436, ZNF462, ZNF469, ZNF483, ZNF502, ZNF503, ZNF507, ZNF541, ZNF568, ZNF57, ZNF598, ZNF618, ZNF624, ZNF641, ZNF652, ZNF662, ZNF667, ZNF683, ZNF688, ZNF703, ZNF704, ZNF771, ZNF776, ZNF816, ZRANB1, ZYG11B, ZZZ3

Column: 41467_2019_12713_MOESM6_ESM.xlsx-flat_sets_of_top_genes-Unnamed_54
Caption: GE dataset of human DLBCL samples available at time of this analysis with 498 patients**3**  Supplementary Data 3
Genes (1514): AASDHPPT, ABCA1, ABCA4, ABCA8, ABCB6, ABCC3, ABCC6, ABCC9, ABCD3, ABCF2, ABHD14B, ABR, ABT1, ACADS, ACE, ACOT13, ACOXL, ACP1, ACRV1, ACSL4, ACSM2B, ACSS1, ACTR2, ACTR8, ACVR1B, ADAM12, ADAM23, ADAM29, ADAM9, ADAMTS2, ADAMTS6, ADCY1, ADGRB2, ADIPOQ, ADPGK, ADPRH, ADSS2, AFF2, AGGF1, AGR2, AGTRAP, AGXT, AHSA1, AK2, AKAP14, AKR1A1, ALAS2, ALDH1L2, ALDH6A1, ALDOB, ALDOC, ALG13, ALG2, ALMS1, ALOX15B, ALOXE3, ALPK1, AMACR, AMBRA1, AMER2, AMPD3, AMZ1, ANAPC16, ANGEL1, ANHX, ANKAR, ANKH, ANKHD1, ANKIB1, ANKRD22, ANKRD50, ANKS4B, ANKS6, ANO2, AP1S3, AP2S1, AP4E1, APBA1, APBB2, API5, APIP, APOC1, AQP10, ARHGDIG, ARHGEF15, ARHGEF2, ARHGEF28, ARHGEF40, ARHGEF7, ARL16, ARL17A, ARL4C, ARRDC1, ASB4, ASCC3, ASPG, ATF5, ATF6B, ATF7IP, ATM, ATP2C1, ATP4B, ATP5F1C, ATP5PO, ATP6V0C, ATP6V1H, ATPSCKMT, ATXN2L, AVPR1B, AZI2, B3GALT1, B4GALNT3, BAGE, BAHCC1, BCAS1, BCL2, BCL2L11, BEND4, BEST1, BIRC5, BMP1, BMP7, BORCS5, BRCC3, BRD3, BRD4, BRMS1L, BRSK1, BSPRY, BTBD18, BTNL9, BUD31, C11orf16, C11orf58, C1QA, C1QTNF2, C1QTNF9, C1orf56, C22orf31, C2orf72, C4orf17, C5AR2, C5orf34, C5orf46, C5orf63, C6orf118, C6orf47, C6orf62, CA6, CACNA1E, CACNA1S, CACNB2, CACNG2, CACNG5, CACTIN, CADPS, CALHM6, CALML6, CALN1, CAND1, CANX, CAP1, CAPN1, CAPRIN1, CARHSP1, CASP1, CASP10, CASP8AP2, CASP9, CATSPERT, CCDC102B, CCDC121, CCDC122, CCDC134, CCDC150, CCDC170, CCDC174, CCDC190, CCDC197, CCDC34, CCDC82, CCL18, CCL21, CCNDBP1, CCNG1, CCT5, CCT7, CD109, CD14, CD163, CD1A, CD274, CD300C, CD38, CD44, CD70, CD79B, CD80, CDC5L, CDCP1, CDH13, CDH19, CDH26, CDH4, CDIN1, CDK1, CDK13, CDKL2, CEACAM1, CEBPG, CELA2B, CENPP, CENPU, CEP152, CEP295, CEP85, CEP89, CFAP298, CFAP43, CFAP65, CFAP70, CFAP95, CFAP97, CFLAR, CGAS, CHD1L, CHD3, CHD7, CHDH, CHORDC1, CHRM4, CHRNA10, CHRNA3, CHRNA4, CHRNA5, CHRNB4, CIAO2B, CIAO3, CIB4, CIDEA, CIDEC, CISD2, CKLF, CLCA1, CLDN3, CLDN9, CLEC12A, CLEC7A, CLIC2, CLK2, CLPP, CLPTM1, CLPX, CLRN1, CLSPN, CLTC, CLXN, CMTM7, CNGA1, CNIH4, CNR1, CNTD1, COA8, COG1, COG8, COL11A1, COL12A1, COL1A1, COL3A1, COL5A1, COL5A2, COL5A3, COL6A1, COL9A2, COMT, COPB1, COQ8A, COQ9, CORO1C, COX4I1, COX5A, COX6B2, CPEB4, CPN1, CPNE4, CPSF7, CPXM2, CREG1, CREM, CRP, CRTAP, CRYGC, CRYZL1, CSAG3, CSF2RA, CSH2, CSHL1, CSMD1, CSMD3, CSNK1A1, CSNK1E, CSNK2B, CSRP3, CST6, CTAG2, CTBP1, CTDP1, CTDSPL, CTHRC1, CTSB, CTSD, CUL3, CUL7, CUZD1, CWC15, CWH43, CXCL14, CXCL17, CYBB, CYP24A1, CYP26A1, CYP2C19, CYP2C9, CYP2D6, CYP2U1, CYP3A4, CYP3A43, CYP3A5, CYRIB, DARS1, DBT, DCAF1, DCAF13, DCAF4, DCAF7, DCLRE1C, DCP2, DDA1, DDI2, DDX11, DDX39B, DDX3X, DDX52, DEDD2, DEFA5, DENND1B, DENND2D, DEPDC1, DERL3, DGKB, DHRS4, DHTKD1, DHX33, DLAT, DLEU7, DMGDH, DNAH1, DNAH12, DNAH7, DNAJB12, DNAJB9, DNAJC19, DNAJC6, DNASE1, DNPH1, DNTT, DOCK2, DOCK4, DOT1L, DPCD, DPP7, DPT, DPYSL5, DR1, DRAM2, DRC8, DRG1, DUSP14, DUSP19, E2F2, E2F8, EBF3, ECSIT, EDDM3A, EDIL3, EDN2, EFHB, EGFL6, EHD1, EHF, EIF2AK2, ELAPOR1, ELF1, ELK1, ELK4, ELL2, ELOA, ELOVL5, EMP1, EN1, EP400, EPAS1, EPB41L4B, EPG5, EPHA1, EPHA4, EPHX3, EPOR, ERICH1, ERN2, ERO1A, ERV3-1, ESCO2, ESPN, ESR1, ESRP1, ETFA, ETNK1, ETV7, EVA1A, EXOC7, EXOSC1, EXOSC10, EXOSC6, F2RL2, FAAP20, FABP4, FAHD1, FAM120A, FAM124A, FAM162A, FAM163B, FAM204A, FAM78B, FANCB, FANCD2, FBLL1, FBXL18, FBXO9, FBXW2, FCGR1A, FCGR2B, FCGR2C, FDCSP, FDFT1, FER1L5, FEZ2, FGF14, FGF19, FGF23, FGFR2, FHIP2B, FKBP11, FLACC1, FLII, FMN2, FN1, FNBP4, FNDC1, FNDC3B, FOLR1, FOSL2, FOXK2, FOXN4, FPR3, FRAS1, FRMPD4, FSTL5, FTL, FUCA1, FUT6, FUT9, FYRD1, FZR1, G0S2, GABBR2, GABRA4, GABRP, GABRQ, GAL3ST1, GALNT1, GALNT14, GALNTL6, GAMT, GANC, GARIN2, GATA1, GBP1, GCHFR, GCK, GDF10, GEMIN5, GEMIN7, GEMIN8, GFAP, GFRA3, GGA2, GGH, GGT1, GH1, GH2, GHITM, GHSR, GIMAP2, GIPC3, GJA8, GJB4, GJD2, GKN2, GLE1, GLOD5, GLRX3, GLUL, GMCL1, GMNC, GMNN, GNAT2, GNB2, GNG13, GNG7, GNRH2, GOLT1A, GOLT1B, GOSR2, GPATCH2, GPATCH2L, GPC1, GPR12, GPR137C, GPR15LG, GPR75, GPR82, GPX1, GPX5, GRIK5, GRIN1, GRK2, GRK6, GRM8, GRN, GSDMB, GSPT2, GSTA1, GSTT2, GTF2F1, GTF3A, GTPBP2, GUCA1A, GUCA1C, GUCA2B, GYPA, H1-7, H2AC17, H2AC6, H2AZ1, H3C10, HACD3, HADHA, HADHB, HAS3, HAUS2, HBA1, HBEGF, HELZ2, HESX1, HEXA, HEY1, HEY2, HFE, HGD, HGS, HIBADH, HIF3A, HIKESHI, HINT1, HIRA, HLA-DOB, HMGB1, HMMR, HNMT, HNRNPA3, HNRNPC, HNRNPM, HNRNPR, HOMER2, HOXD12, HOXD4, HPRT1, HPSE2, HRH3, HS1BP3, HS2ST1, HS3ST3B1, HS6ST3, HSCB, HSD17B10, HSD17B12, HSD3B1, HSPB7, HSPD1, HSPH1, HTRA2, HUWE1, ICAM1, ICAM2, IDH3A, IFI30, IFIH1, IFNA10, IFNA4, IFNL2, IFT122, IGF2BP1, IGLL5, IGLON5, IGSF1, IL13RA1, IL16, IL1RN, IL21R, IL23A, IL23R, IL36RN, IL37, IL3RA, IL5RA, IL6R, IL9R, ING3, ING5, INO80D, INPP5B, INPP5D, IPMK, IPO5, IPO9, IQCF2, IQGAP3, IREB2, IRF7, IRGQ, ISG20L2, ITGA5, ITGAM, ITGAX, ITGB1BP2, ITGB3, ITGB6, ITPR2, JAK2, JPH3, JTB, KANK1, KANSL1L, KCNAB1, KCNAB3, KCND1, KCNK1, KCNN3, KCNN4, KCNQ3, KDM3A, KDM5C, KHSRP, KIAA1217, KIAA2013, KIF12, KIF13A, KIF1A, KIF20B, KIF23, KIF26B, KIF2A, KIF6, KIFC2, KLF12, KLHDC4, KLHL25, KLHL35, KLK10, KLK13, KLK6, KNG1, KNSTRN, KPNA4, KRT14, KRT36, KRT6A, KRT72, KRTAP2-2, KRTAP4-4, KRTAP9-8, LACTB, LAGE3, LAMB4, LAMP3, LARP1B, LARP4, LARS1, LDAH, LHX4, LILRA5, LIN9, LINS1, LMNTD1, LMOD2, LMOD3, LMTK2, LMX1B, LNPK, LPL, LRCH1, LRP1, LRR1, LRRC15, LRRC37A2, LRRC59, LRRC61, LSAMP, LSM11, LSM2, LUC7L, LY6G6D, LYRM2, LYRM7, LZTS1, M1AP, MACC1, MACROH2A1, MAD1L1, MAD2L1BP, MAP6D1, MAPK1IP1L, MAPKAPK2, MAS1L, MAST1, MAST2, MBLAC2, MBNL1, MBTD1, MCM3AP, MCUR1, MDM2, ME2, MECOM, MED1, MED18, MEP1A, METTL17, METTL6, MFSD2A, MGST1, MIA2, MIB1, MICAL2, MICB, MIEF1, MITD1, MITF, MKRN1, MLLT10, MME, MMP1, MMP14, MNDA, MOCS1, MON1B, MOV10, MREG, MRPL30, MRPL38, MRPL4, MRPL54, MRPL57, MRPS15, MRPS25, MRTFA, MS4A4A, MS4A6A, MSANTD1, MSH3, MSR1, MSTN, MTA1, MTA3, MTAP, MTCL2, MTDH, MTFMT, MTG2, MTHFD2, MTOR, MTPAP, MUC1, MUC7, MX1, MXRA5, MYBPC1, MYH14, MYL7, MYLK3, MYNN, MYT1, N4BP2L2, NAA15, NAALADL1, NADSYN1, NAV1, NBEAL2, NCEH1, NCK1, NCKAP5L, NCKIPSD, NCLN, NCOA3, NCSTN, NDE1, NDST4, NDUFA2, NEK8, NEMP1, NETO2, NEU3, NEUROD1, NFATC1, NFKB2, NFYA, NGLY1, NHSL1, NIP7, NIPAL1, NKAIN3, NKAPD1, NLRP1, NME2, NMT1, NMT2, NMUR2, NNMT, NOA1, NOC2L, NOCT, NOL8, NPAS2, NPAS3, NPL, NPY, NR1I2, NRAS, NRF1, NSD2, NSD3, NSFL1C, NSUN3, NSUN5, NTNG2, NUB1, NUBPL, NUDCD2, NUDT18, NUFIP1, NUFIP2, NUMA1, NUP205, NUP210, NUP210L, NUP62, NUTM1, NXF2, NXPH2, OAF, OAS3, OCM2, ODAPH, OLAH, ONECUT2, ONECUT3, OPRM1, OR13C4, OR1E1, OR2C1, OR2F1, OR51B5, OR52A1, OR5I1, OR5P3, OR5V1, ORC5, OSBPL10, OTP, OVOL2, P2RY13, P4HA3, PAFAH1B1, PAG1, PAN2, PAPOLA, PAPOLG, PAPPA2, PARP14, PARS2, PATJ, PAX3, PBDC1, PCBD2, PCDH11X, PCDHA9, PCDHAC1, PCDHGC3, PCGF3, PCK1, PCNP, PDCD6, PDCD6IP, PDE1C, PDE4B, PDE4C, PDE4D, PDE4DIP, PDF, PDK4, PDLIM7, PDPK1, PDPN, PDPR, PDS5B, PDXDC1, PERP, PET117, PFKFB2, PFKP, PGAM5, PGD, PGK1, PHAX, PHB1, PHKA2, PHKG1, PHYHD1, PI15, PI4KB, PIGB, PIGR, PIGZ, PIK3CG, PILRA, PIM2, PINX1, PIP5K1A, PITPNA, PITPNM2, PKIA, PKMYT1, PLAG1, PLAUR, PLB1, PLCXD1, PLD3, PLEKHA8, PLEKHG7, PLEKHH3, PLEKHS1, PLG, PLIN2, PLIN5, PLRG1, PLVAP, PM20D2, PMEPA1, PML, PMP2, PODNL1, POF1B, POLR2A, POLR2D, POLR3A, POP1, POSTN, POU1F1, PPA1, PPIE, PPIP5K1, PPP1R17, PPP1R18, PPP1R1A, PPP1R1C, PPP2R1A, PPP2R2C, PPP2R3B, PPP2R3C, PPP2R5D, PPP4R2, PPP4R3C, PPP6R3, PPT1, PRAME, PRB1, PRCD, PRDM1, PRDM5, PRDX4, PRELID3B, PRG2, PRKAB2, PRKCD, PRMT5, PROM2, PRPF3, PRPF39, PRPF4, PRPF6, PRR11, PRR20A, PRRX1, PRUNE1, PSG2, PSG6, PSMA5, PSMB2, PSMC2, PSMD13, PSTPIP1, PTAR1, PTBP3, PTCD1, PTDSS1, PTGER3, PTK2B, PTPRR, PTRH1, PURA, QRICH2, RAB11FIP1, RAB13, RAB3IP, RABGAP1L, RABGGTB, RAD1, RAD21, RAD54B, RAF1, RALGPS1, RAMP3, RAPGEF1, RARA, RASA4, RASGEF1B, RASSF6, RBBP4, RBL1, RBM15, RBMS3, RBMXL1, RCAN1, RCAN3, RCC1, RDH11, RECQL5, RELA, RFFL, RGCC, RGMB, RGS16, RGS9, RHBDD2, RHBDL3, RHD, RHOBTB3, RICTOR, RIF1, RIMKLA, RIMS2, RIN2, RIOK3, RIOX2, RLBP1, RLN1, RMC1, RNASE7, RNASEL, RNF141, RNF144B, RNF166, RNF208, RNF215, RNF31, ROCK1, ROR1, RP1, RP2, RPL13, RPL17, RPL36A, RPL37A, RPS16, RPS8, RPTOR, RPUSD3, RRBP1, RRP15, RTN4RL2, RUNX2, RUNX3, S1PR3, SAA1, SAMD1, SAMD9, SAP30, SCGB1A1, SCN2B, SCN8A, SCYL3, SEC14L2, SEC16A, SEC22B, SEC24A, SEH1L, SEL1L, SELENOH, SEMA3G, SERBP1, SERHL2, SERP2, SERPINA1, SERPINA12, SERPINB1, SERPINB4, SERPINB9, SF3A1, SF3B3, SF3B5, SFT2D1, SFTA2, SGSM1, SH2D3A, SH2D3C, SH3BP1, SH3GLB1, SHH, SIAH1, SIGLEC10, SIK2, SIK3, SIM2, SIRT5, SKAP2, SLC12A4, SLC15A1, SLC15A2, SLC16A10, SLC16A6, SLC17A6, SLC1A4, SLC20A1, SLC22A12, SLC22A2, SLC22A3, SLC22A7, SLC25A23, SLC25A28, SLC25A46, SLC26A3, SLC26A6, SLC28A1, SLC29A2, SLC2A9, SLC30A6, SLC35E1, SLC35F2, SLC35F3, SLC35F6, SLC37A4, SLC39A2, SLC39A6, SLC44A1, SLC44A4, SLC45A2, SLC47A2, SLC49A3, SLC5A1, SLC60A1, SLC6A8, SLC7A1, SLC7A11, SLC7A5, SLC7A7, SLC8A1, SLC8A3, SLC9B2, SLCO1B1, SLFN13, SLIT3, SLITRK2, SLITRK6, SLTM, SLX4, SMARCE1, SMCHD1, SMCR8, SMDT1, SMOX, SMPDL3B, SMR3B, SMURF1, SNAPC5, SNTG1, SNX25, SOAT1, SOBP, SOCS4, SOD2, SOHLH2, SORL1, SP140L, SP2, SPAG11B, SPANXB1, SPATA31C2, SPCS2, SPCS3, SPDYE2, SPEN, SPIB, SPIN3, SPINK1, SPP1, SPR, SPRR1A, SPRYD4, SQLE, SQOR, SRCAP, SRSF12, SRSF3, SRSF5, ST14, ST3GAL2, ST7, ST8SIA3, STARD4, STAU1, STC1, STK32A, STK33, STK4, STMN4, STON2, STRBP, STS, STX6, SULT1A3, SUV39H2, SUZ12, SV2C, SYMPK, SYN2, SYNGR1, SYNRG, SYTL4, SYVN1, TAAR5, TAB1, TACSTD2, TAF15, TAGAP, TAOK1, TAP2, TAPBP, TAT, TBC1D16, TBC1D22B, TBC1D25, TBX15, TBX3, TCAF2, TCF3, TCP10L, TCP11L2, TCTN3, TEKTL1, TENT2, TEPSIN, TEX12, TEX15, TEX47, TFAP4, TFB2M, TFPI, TFRC, TGFA, TGFBI, TGFBRAP1, TGM3, THADA, THAP11, THEMIS2, THG1L, THRSP, THUMPD3, TIGD4, TIMM17B, TIMM29, TINAG, TK1, TLE3, TLR6, TM4SF20, TM4SF5, TM9SF1, TM9SF4, TMBIM6, TMC2, TMED5, TMED9, TMEM119, TMEM126A, TMEM132A, TMEM156, TMEM174, TMEM185B, TMEM201, TMEM232, TMEM247, TMEM256, TMEM26, TMEM33, TMEM38B, TMEM39A, TMEM50A, TMEM70, TMPRSS5, TNC, TNFAIP1, TNFAIP6, TNFRSF10A, TNFRSF10B, TNFRSF10D, TNFRSF9, TNFSF10, TNFSF13, TNFSF9, TNK2, TNNI2, TNP2, TNR, TONSL, TOP2A, TOP3A, TOR1A, TOR3A, TOR4A, TP63, TRAPPC11, TRAPPC4, TRDN, TRIB1, TRIM10, TRIM2, TRIM25, TRIM38, TRIM43, TRIM59, TRIM72, TRIM9, TRNAU1AP, TRNT1, TRPM3, TRPM6, TRPV3, TSEN15, TSEN54, TSPO, TSPO2, TSR1, TTBK1, TTC13, TTC14, TTC22, TTLL10, TTLL6, TUB, TXK, TXN2, TXNDC12, U2AF1, UAP1L1, UBA2, UBALD2, UBASH3B, UBE2D3, UBE2G2, UBE2K, UBE2O, UBE2Q1, UBE2W, UBE3D, UBN2, UBOX5, UBR4, UBTF, UCHL3, UCHL5, UCP3, UGT1A10, UGT2B15, ULK1, UMPS, UPK2, UQCRC2, USH1C, USP42, USP5, USP9X, UTP11, UTP18, VAMP1, VCAN, VIL1, VIPR1, VMA21, VOPP1, VPS29, VPS37A, VPS8, WDR19, WDR31, WDR37, WDR44, WDR49, WDR59, WDR75, WDR89, WFDC6, WFDC9, WIPF2, WNK2, WNT2, WNT9A, WWC1, XAGE3, XIAP, XKR6, XKRX, XPNPEP2, XPO4, XTBD1, XYLT1, YIPF1, YIPF5, YKT6, YME1L1, YWHAH, ZAR1, ZBTB26, ZBTB35, ZBTB44, ZBTB7A, ZC2HC1A, ZC3H15, ZDHHC2, ZDHHC22, ZFP1, ZFP64, ZMAT3, ZMYM2, ZMYM3, ZMYM5, ZNF155, ZNF174, ZNF19, ZNF2, ZNF207, ZNF215, ZNF221, ZNF24, ZNF274, ZNF280D, ZNF287, ZNF30, ZNF346, ZNF419, ZNF479, ZNF486, ZNF527, ZNF552, ZNF567, ZNF577, ZNF589, ZNF598, ZNF600, ZNF613, ZNF616, ZNF638, ZNF681, ZNF705G, ZNF706, ZNF709, ZNF710, ZNF740, ZNF746, ZNF75A, ZNF780B, ZNF789, ZNF791, ZNF804A, ZNRF1, ZPR1, ZRANB2, ZRANB3, ZSCAN18, ZSCAN22, ZSCAN32, ZSWIM1, ZWILCH

Column: 41467_2019_12713_MOESM6_ESM.xlsx-flat_sets_of_top_genes-Unnamed_55
Caption: GE dataset of human DLBCL samples available at time of this analysis with 498 patients**3**  Supplementary Data 3
Genes (15): ABHD17B, CHD2, NHLRC3, PNISR, PPP2R5C, RAB27A, RBL2, ROCK1, SIN3A, SNRPN, SRSF11, SRSF5, TM2D1, VAMP1, ZRANB2

Column: 41467_2019_12713_MOESM6_ESM.xlsx-flat_sets_of_top_genes-Unnamed_56
Caption: GE dataset of human DLBCL samples available at time of this analysis with 498 patients**3**  Supplementary Data 3
Genes (5): HLA-DQA1, HLA-DQB1, HLA-DRA, HLA-DRB1, HLA-DRB4

Column: 41467_2019_12713_MOESM6_ESM.xlsx-flat_sets_of_top_genes-Unnamed_57
Caption: GE dataset of human DLBCL samples available at time of this analysis with 498 patients**3**  Supplementary Data 3
Genes (9): MT1E, MT1F, MT1G, MT1H, MT1HL1, MT1M, MT1X, MT2A, SLC39A8

Column: 41467_2019_12713_MOESM6_ESM.xlsx-flat_sets_of_top_genes-Unnamed_58
Caption: GE dataset of human DLBCL samples available at time of this analysis with 498 patients**3**  Supplementary Data 3
Genes (5): BCL2, BTBD19, NCOA3, TXNL1, VPS4B

Column: 41467_2019_12713_MOESM6_ESM.xlsx-flat_sets_of_top_genes-Unnamed_59
Caption: GE dataset of human DLBCL samples available at time of this analysis with 498 patients**3**  Supplementary Data 3
Genes (5): NBPF12, PLGLB2, RANBP2, RGPD1, RGPD5

Column: 41467_2019_12713_MOESM6_ESM.xlsx-flat_sets_of_top_genes-Unnamed_60
Caption: GE dataset of human DLBCL samples available at time of this analysis with 498 patients**3**  Supplementary Data 3
Genes (19): ATF3, CCN1, CCN2, DUSP1, EGR1, EGR3, FOS, FOSB, JUN, KLF4, KLF6, NR4A2, RGS1, RGS2, RHOB, SERPINE1, SOCS3, THBS1, ZFP36

Column: 41467_2019_12713_MOESM6_ESM.xlsx-flat_sets_of_top_genes-Unnamed_61
Caption: GE dataset of human DLBCL samples available at time of this analysis with 498 patients**3**  Supplementary Data 3
Genes (696): ABAT, ABCA1, ABCB10, ABHD13, ACAT1, ACBD5, ACTR3, ACVR1, ADAM12, ADD3, ADH5, ADK, AFF4, AGFG1, AGGF1, AGPAT5, AHCYL2, AK2, AKTIP, ALDH9A1, ALG10B, ALG13, AMD1, ANKH, ANKHD1, ANKIB1, ANKRD36, ANKRD49, AP4B1, ARAF, ARB2A, ARHGAP42, ARHGEF7, ARID2, ARL17A, ARL2BP, ARL5A, ARLN, ARMCX5, ARPC5, ASAP2, ASH1L, ASPH, ASPM, ASXL2, ATF1, ATF6, ATG2B, ATL3, ATP11A, AVL9, AZI2, B3GALNT1, BAG4, BBIP1, BBOF1, BCAT1, BEX2, BLZF1, BPTF, BRAP, BRD10, BROX, BTF3L4, BUB1, C1D, C1GALT1C1, C22orf39, C2orf69, C4orf46, C5orf15, CACNB2, CACUL1, CACYBP, CAMK2D, CAMSAP2, CAPRIN1, CAST, CCDC82, CCDC90B, CCNC, CCNT2, CCPG1, CCSAP, CD164, CD38, CD44, CD58, CD6, CD80, CDC27, CDK12, CDK13, CDKN2B, CDS2, CEP68, CGGBP1, CHD6, CHIC1, CHM, CIBAR1, CILK1, CLCN3, CLTC, CMTM6, CNOT4, CNOT7, CNOT9, CNST, COL10A1, COPA, COX11, COX7B, CR1, CRACD, CREB1, CRLF3, CSNK1A1, CSPP1, CSRNP2, CTBP1, CTBS, CTNND1, CUL2, CUL3, CYP4V2, DAB2, DAPP1, DCAF10, DCLRE1C, DCP1A, DDX46, DIDO1, DIS3, DMAC2L, DNAJB7, DNAJC2, DOP1A, DPH1, DYNC1H1, EEA1, EEF1G, EIF1AX, EIF2AK1, EIF2AK2, EIF2B1, EIF2S1, EIF3H, EIF3M, EIF4E3, ELMOD2, EML4, ENAH, ERAP1, ERBIN, ERGIC2, ERO1A, ERP44, ESCO2, ETFRF1, ETNK1, EXOSC3, EYS, EZH2, F2R, FAABTP, FAM117B, FAM120AOS, FANCM, FAR1, FAS, FBN1, FBXL20, FBXO11, FBXO28, FGF7, FKBP11, FKBP15, FNDC3B, FRMD4A, FRMD5, FRYL, FSTL1, FUNDC1, FYRD1, G2E3, GAPVD1, GART, GCFC2, GIMAP2, GLIPR1, GLT8D1, GMCL1, GNA12, GOPC, GPALPP1, GPBP1, GPM6B, GPR19, GPX7, GSPT1, GTF3C3, GUF1, HACD4, HBS1L, HDAC7, HEATR1, HERC4, HIGD1A, HLA-DQA1, HNRNPC, HNRNPD, HSDL2, HSPA8, HYCC2, ICA1L, IDS, IFI16, IFIH1, IFNAR1, ING1, INO80D, INPP5B, INTS6, INVS, IQGAP1, IREB2, ITFG1, ITGA4, ITPR1, JAK3, JMJD1C, JTB, JUN, KANSL1L, KAT6A, KBTBD2, KCTD18, KDM1B, KIF2A, KIN, KLF12, KLHDC1, KLHDC2, KLHL20, KLHL27, KLHL5, KLHL8, KMO, KMT2A, KNL1, KPNA1, KRABD4, KRAS, LARP4, LCOR, LCORL, LMBRD2, LNPEP, LOC389831, LONP2, LRCH3, LRRFIP1, LSM5, LTN1, LXN, LYRM7, MAN1A2, MAN2A1, MAP3K2, MAP4K3, MARCKS, MBD5, MBLAC2, MBNL1, MBNL2, MBNL3, MBTD1, MCM9, MDH1, MDM4, MED13, MEF2A, METAP1D, METTL15, MFAP3, MFF, MFSD6, MIB1, MINDY2, MINDY3, MIS12, MKRN2, MOB1A, MORF4L2, MOSMO, MPHOSPH9, MPZL1, MRPL19, MT-ND4, MTF2, MTFR1, MTMR2, MTMR6, MTRF1, MTRF1L, MYL12A, N4BP2L1, N4BP2L2, NAA38, NAAA, NAPEPLD, NBN, NBPF8, NCK1, NCKAP1, NDUFB1, NDUFS1, NEXN, NFE2L2, NFE2L3, NFS1, NFYA, NIN, NIPBL, NIPSNAP3A, NKTR, NMRK1, NMT2, NOL7, NPAT, NPEPL1, NR2C1, NSMCE4A, NSUN4, NUP58, ODF2L, OFD1, OGFRL1, OMA1, ORC4, ORC5, OSTM1, P2RY10, PABPC1, PAIP1, PAPOLG, PAPSS2, PAQR8, PARP15, PARVA, PBRM1, PCBP2, PCM1, PCMTD1, PCNX1, PDCD6IP, PDE12, PDE5A, PDE8A, PDS5B, PDSS1, PDZK1, PEX2, PGAP1, PHC3, PHF20, PHF20L1, PHF3, PIGB, PIK3C2A, PIK3R1, PITRM1, PLAA, PLGLB2, PLPBP, PLPP5, PLSCR1, PNPLA4, POGK, POLE4, POLK, POLR2C, POLR3G, PPM1A, PPP1CB, PPP1R12A, PPP1R3D, PPP4R3A, PPP4R3B, PREPL, PRKAA1, PRKACB, PRKD3, PRKRA, PRMT2, PRR11, PSMA3, PSMB2, PSMC2, PSMD6, PSPH, PTCD3, PTP4A1, PTPN22, PTPRA, PTPRC, PUS10, PUS7L, PWP1, PXK, PYROXD1, QSER1, RAB11FIP2, RAB18, RAB23, RAB2A, RAB4A, RAD1, RAD51AP1, RALGAPB, RAPGEF6, RASA2, RASEF, RBBP6, RBM12B, RBM4, RBM41, RBM45, RBM8A, REEP3, RFXAP, RGCC, RHOA, RHOQ, RICTOR, RIF1, RIPK2, RIT1, RMP64, RNFT1, RORA, RPAP2, RPGRIP1L, RPL13, RPL15, RPL3, RPL32, RPL35A, RPL37A, RPL7A, RPS3A, RPS6KA3, RSBN1, RSRC1, RTN4, RUFY2, SAMSN1, SCAF4, SCAMP1, SCRN3, SCYL2, SDAD1, SEC62, SECISBP2, SEMA6A, SENP6, SENP7, SESN3, SETD5, SETDB2, SFR1, SGCB, SGK3, SH2B3, SH3YL1, SHCBP1, SIKE1, SIRAL1, SLAIN2, SLC16A1, SLC16A4, SLC18B1, SLC24A1, SLC30A5, SLC35A3, SLC35D1, SLC35F5, SLC66A3, SLC71A1, SMAD7, SMC5, SMN1, SNAP29, SNAPC3, SNIP1, SNX20, SOS1, SOWAHC, SP1, SPAG1, SPDYE1, SPG11, SPIN1, SPMIP4, SPRTN, SREK1IP1, SRP9, SRSF3, SSBP2, SSH2, STAM2, STK17A, STK17B, STK4, STRBP, STRN3, STX17, STX6, STXBP5, SUCLG2, SUMO1, SUPT7L, SYCP3, SYNCRIP, SYNE2, TAF9, TAF9B, TAGAP, TAP2, TAS2R14, TASOR, TAX1BP1, TBC1D5, TBCEL, TC2N, TCAF1, TDP2, TENT2, TENT4B, TERF1, TET1, TFAM, TFIP11, TGFBRAP1, THADA, THAP1, THAP5, THAP6, THUMPD1, TIA1, TIMM23, TINAGL1, TMED10, TMED5, TMEFF2, TMEM106B, TMEM163, TMEM165, TMEM181, TMEM267, TMEM97, TMF1, TMOD3, TMPO, TNFSF10, TNPO1, TNRC6B, TOM1L1, TOR1A, TOR1AIP2, TOX4, TPMT, TPR, TRA2A, TRAPPC11, TRAPPC13, TRIM13, TRIM23, TRIM33, TRIP11, TRMT10B, TRMT13, TRMT1L, TRMT44, TRNT1, TRPM7, TSLIG2, TTBK2, TTC17, TTC3, TTC31, TTC32, TWF1, TXNDC12, UBA6, UBE2A, UBE2D1, UBE2D2, UBE2W, UBE3C, UBR5, UEVLD, UFM1, UQCC5, URI1, USP10, USP15, USP24, USP25, USP34, UTP15, VAMP3, VCF1, VPS13A, VPS13C, VPS36, VPS37A, VPS41, WASHC5, WDR33, WDR37, WDR59, YAF2, YIPF4, YIPF5, YTHDF3, YWHAZ, ZBED5, ZBTB21, ZBTB25, ZBTB33, ZBTB44, ZCCHC8, ZDHHC21, ZFP3, ZFR, ZGRF1, ZKSCAN1, ZMYM2, ZMYM5, ZMYM6, ZNF138, ZNF141, ZNF146, ZNF148, ZNF189, ZNF200, ZNF207, ZNF208, ZNF254, ZNF257, ZNF273, ZNF28, ZNF292, ZNF302, ZNF33B, ZNF354A, ZNF43, ZNF430, ZNF441, ZNF451, ZNF480, ZNF506, ZNF528, ZNF547, ZNF567, ZNF568, ZNF594, ZNF596, ZNF615, ZNF626, ZNF654, ZNF660, ZNF675, ZNF678, ZNF684, ZNF7, ZNF75D, ZNF789, ZNF800, ZNF805, ZNF81, ZNF814, ZNF846, ZNF85, ZNF879, ZNF891, ZNF91, ZNHIT6, ZNRF2, ZSCAN26, ZSCAN30, ZXDB, ZYG11B, ZZZ3
